Paper: PMC9461731
Gene lists read by software from the paper's tables and supplementary files (Rummagene). Names were converted to human gene symbols, whatever the organism studied; row order is not kept.

Column: bjrcr.20210188.suppl-01.docx-0-rsID
Caption: genes important in the bioactivation and inactivation of capecitabine and 5-FU, respectively (Table 1, **Supplementary Material 1**)  Click here for additional data file
Genes (12): ABCC3 ABCC4 ABCC5 ABCG2 CDA CES1 CES2 DPYD MTHFR SLC22A7 SLC29A1 TYMS
